Source: Rummagene, which extracts columns of genes from supplementary tables. Genes are given as human symbols even where the study used another organism, and not in the table's order.

Genes (14): ATP11C, CD44, COPS2, G3BP1, GALM, HDLBP, MARCKS, MTMR6, PIGR, PIK3C2A, PTAR1, RAP1B, STEAP4, VAMP7
Column: fphar-14-1062630.nxml--Gene_symbol
Caption: miRNA expressions, in line with the regulation of miRNAs on targets, as shown in **Table 2**  Interaction analysis of target mRNAs of differential miRNAs and proteinsPIK3C2ARAP1BMARCKSVAMP7HDLBPG3BP1ATP11CCD44PTAR1MTMR6STEAP4PIGRCOPS2GALM

Paper: PMC10064328
